Paper: PMC3654872
Source: Rummagene, which extracts columns of genes from supplementary tables. Genes are given as human symbols even where the study used another organism, and not in the table's order.

Column: 1755-8794-6-S2-S10-S1.doc-0-Gene_symbol
Caption: change and the t-test (p value) in the microarray study. The other one is S**1**  Additional file 1Supplementary tables and figures. Supplementary table S1-5 and supplementary figure S1-4 were included in this additional file  Click here for file
Genes (9): CTSK, S100A4, EDIL3, COL14A1, THBS4, FMOD, LOX, SFRP4, GAPDH

Column: 1755-8794-6-S2-S10-S1.doc-3-Name
Genes (50): CRABP2, AHNAK2, C7, IGFN1, SFRP2, FIBIN, S100A11, THBS4, COL6A3, VCAN, BGN, ENPP1, SFRP4, EDIL3, FNDC1, ASPN, NOX4, TNMD, THBS1, VCAM1, RAB31, SERTAD4, GXYLT2, CCN2, ABI3BP, DPP4, MXRA5, FAP, ACTC1, SLC41A2, FRMD4B, DCLK1, COL12A1, FN1, FMOD, THY1, CTSK, GALNT5, KDELR3, COL14A1, TMEM45A, STEAP2, LUM, XG, DPT, AEBP1, OGN, MYO1D, PIEZO2, LOX

Column: 1755-8794-6-S2-S10-S1.doc-3-Name_1
Genes (53): LIMA1, CHAD, ALDH1L2, SPON1, MMP2, C1QTNF3, PRELP, CLMP, CCND2, SERPINE2, F13A1, CMKLR1, OMD, TES, LTBP2, BOC, COMP, ANGPTL2, CD44, HMCN1, FAM180A, SULF1, GOLM1, COL1A2, SLIT2, HGF, TNC, OLFML1, RAI14, MAP1A, COL5A2, TIMP1, PDGFD, ANTXR1, HTRA1, CAMK1D, GPNMB, CDH11, CLIC1, PTPN13, TRIM38, MGP, SRPX2, THBS2, MYOF, PDGFRL, TUBA1A, CCDC3, MLLT11, ADIPOQ, COL1A1, GLIPR1, CCDC80

Column: 1755-8794-6-S2-S10-S1.doc-3-Name_2
Genes (52): COBLL1, RAB23, MAMDC2, CRISPLD1, FABP4, ARHGAP1, CD109, TSHZ2, P3H2, CEP126, CDO1, PLEKHA5, FSTL1, CHODL, TNFAIP6, DAB2, EMP1, GEM, PARVA, SNX7, ELN, MFAP5, ANXA2, CCL2, CCN1, CHD3, PTGFRN, GLI3, GJA1, F2R, NFATC2, CHRDL1, ABHD2, PAMR1, LRRC17, PYGL, S100A4, SPARC, SERPINH1, SFRP1, ANXA1, PDE1A, GPC3, SHTN1, MAP1B, FKBP10, LHFPL2, EMP3, PLOD2, CTSO, MYH10, CERCAM

Column: 1755-8794-6-S2-S10-S1.doc-3-Name_3
Genes (52): ASB12, LRRTM4, NIPSNAP3B, CA2, FASTKD1, KLHL30, ACADM, COX10, OSBPL11, TYRP1, ESRRG, PHYH, DLAT, LPIN1, KIAA0408, GOT2, FNDC5, LDAF1, APOO, UQCRC1, PLCL2, ADSS1, ACO2, PGAM2, AGBL1, DLK1, PLXDC2, ANO5, UCP3, PYGM, FBXO32, MPC1, GADL1, SLC7A2, DDIT4L, PPIF, NT5C1A, ZNF521, COQ10A, SLC47A1, LMOD1, SLC19A2, ACADSB, TIMP2, NNT, FABP3, ACSS2, TMEM143, CD38, LRRC2, TUBA8, ENO3

Column: 1755-8794-6-S2-S10-S1.doc-3-Name_4
Genes (48): ALDH1L1, PLAAT1, COQ8A, SLC2A4, PDE11A, MYLK3, PEBP4, ASB11, CMBL, HSDL2, SLC25A30, NEK10, ADHFE1, GPT2, RPL3L, HADHB, PPP1R1A, CLCN1, ALPK2, KLHL38, MAP2K6, ASB15, PAIP2B, FITM1, PHKA1, ASB14, GPD1L, PPP1R3A, SLC38A3, PTGR2, MLF1, MAOB, ASB2, AQP4, ASB4, MPP7, ECH1, ETFDH, MYLK2, ART3, SLC36A2, IDH2, PFKFB1, ITGB6, LPL, DHRS7C, SLC38A4, RORC

Column: 1755-8794-6-S2-S10.nxml--Gene_symbol
Caption: was significantly expressed from microarray gene expression analysis. Among the 20,435 genes, 269 genes (**1**)  The top-20 over-expressed genes (sorted according to the fold changes)EDIL3ASPNTHBS4TNMDNOVSFRP2SFRP4MXRA5FMODCTSKCOL14A1LOXFAM38BBGNGXYLT2FIBINSTEAP2LUMDPTTHY1
Genes (19): THY1, DPT, TNMD, GXYLT2, THBS4, ASPN, COL14A1, CTSK, SFRP4, EDIL3, FMOD, MXRA5, STEAP2, PIEZO2, LOX, LUM, BGN, SFRP2, FIBIN

Column: 1755-8794-6-S2-S10.pdf-3-Gene_symbol
Genes (10): ASPN, MXRA5, SFRP2, SFRP4, THBS4, EDIL3, TNMD, CTSK, COL14A1, FMOD

Column: 1755-8794-6-S2-S10.pdf-4-LOX
Genes (8): THY1, GXYLT2, DPT, STEAP2, PIEZO2, BGN, LUM, FIBIN
